Paper: PMC11033423
Gene lists read by software from the paper's tables and supplementary files (Rummagene). Names were converted to human gene symbols, whatever the organism studied; row order is not kept.

Column: Data_Sheet_1.docx-1-Group
Genes (5): LAT2 LRRC15 MEA1 NUP214 SELPLG
